Paper: PMC10874014
Gene lists read by software from the paper's tables and supplementary files (Rummagene). Names were converted to human gene symbols, whatever the organism studied; row order is not kept.

Column: 12967_2024_Article_4875.nxml-Table_1-Name; 12967_2024_4875_MOESM1_ESM.docx-13-Name
Genes (16): IL1B, PECAM1, ESR1, PPARA, MMP2, IGF1, SELE, SRC, PTGIS, MDM2, AKT1, HMOX1, MAPK14, SERPINA1, VCAM1, CAT
